Paper: PMC2717928
Gene lists read by software from the paper's tables and supplementary files (Rummagene). Names were converted to human gene symbols, whatever the organism studied; row order is not kept.

Column: 1745-6150-4-22.nxml--Unnamed_0
Caption: As shown in Figure **1**  Percentage of protein sequence identity for proteins of the BMP/GDF family, between human and mouse and between human and chicken, for the total protein and the relevant signal peptideAMHBMP2BMP3BMP4BMP5BMP6BMP7BMP9 (GDF2)BMP10BMP14(GDF5)BMP15GDF3MSTN (GDF8)GDF9
Genes (11): AMH, BMP10, BMP15, BMP2, BMP3, BMP4, BMP5, BMP6, BMP7, GDF3, GDF9
